Paper: PMC12563819
Source: Rummagene, which extracts columns of genes from supplementary tables. Genes are given as human symbols even where the study used another organism, and not in the table's order.

Column: biomimetics-10-00679.nxml-Table_2-Function; biomimetics-10-00679.nxml-Table_3-Function
Genes (8): ATP5PF, F10, F2, F3, F5, F7, F8, F9

Column: biomimetics-10-00679.nxml-Table_5-Function; biomimetics-10-00679.nxml-Table_6-Function
Genes (10): ATP5PF, F10, F11, F12, F2, F3, F5, F7, F8, F9
